Source: Rummagene, which extracts columns of genes from supplementary tables. Genes are given as human symbols even where the study used another organism, and not in the table's order.

Genes (23): RPL7 ELAVL1 RPS4X RPLP0 MACROH2A1 RPL8 HNRNPA2B1 SLC25A5 YBX1 HNRNPA3 RPS3 PRPSAP1 HNRNPA1 RPS5 LRRC59 HNRNPC ILF2 CAPZA1 GAPDH ALYREF RPS3A NPM1 PRPS1
Column: 41419_2026_9098_MOESM1_ESM.pdf-3-Unnamed_0

Paper: PMC13639098
